Gene lists read by software from the paper's tables and supplementary files (Rummagene). Names were converted to human gene symbols, whatever the organism studied; row order is not kept.

Genes (392): ABCF1 ADGRE5 ADORA2A AIF1 AKT1 ALOX15B ARG1 AXL B3GAT1 BAGE BATF BCL2 BCL2L11 BCL6 BRCA1 BRCA2 BST2 BTLA BUB1 C1QA C1QB CA4 CBLB CCL17 CCL18 CCL2 CCL20 CCL21 CCL22 CCL3 CCL4 CCL5 CCNB2 CCR1 CCR2 CCR4 CCR5 CCR6 CCR7 CD14 CD160 CD163 CD19 CD1C CD1D CD2 CD209 CD22 CD226 CD244 CD247 CD27 CD274 CD276 CD28 CD33 CD37 CD38 CD3D CD3E CD3G CD4 CD40 CD40LG CD44 CD47 CD48 CD52 CD53 CD6 CD63 CD68 CD69 CD70 CD74 CD79A CD79B CD80 CD83 CD86 CD8A CD8B CDK1 CDKN2A CDKN3 CEACAM1 CEACAM8 CIITA CIMAP2 CLEC4C CMKLR1 CORO1A CRTAM CSF1R CSF2RB CTAG1B CTAG2 CTLA4 CTSS CX3CL1 CX3CR1 CXCL1 CXCL10 CXCL11 CXCL13 CXCL8 CXCL9 CXCR2 CXCR3 CXCR4 CXCR5 CXCR6 CYBB DGAT2 DMBT1 EBI3 EFNA4 EGFR EGR2 EGR3 EIF2AK2 ENTPD1 EOMES FAS FASLG FCER1G FCGR1A FCGR2B FCGR3A FCGR3B FCRLA FOXM1 FOXO1 FOXP3 FUT4 FYB1 G6PD GADD45GIP1 GAGE10 GAGE12J GAGE13 GATA3 GBP1 GNLY GPR18 GRAP2 GUSB GZMA GZMB GZMH GZMK HAVCR2 HERC6 HGF HIF1A HLA-A HLA-B HLA-C HLA-DMA HLA-DMB HLA-DOA HLA-DOB HLA-DPA1 HLA-DPB1 HLA-DQA1 HLA-DQA2 HLA-DQB2 HLA-DRA HLA-DRB1 HLA-E HLA-F HLA-G HMBS ICAM1 ICOS ICOSLG ID2 ID3 IDO1 IDO2 IFI27 IFI35 IFI44L IFI6 IFIH1 IFIT1 IFIT2 IFIT3 IFITM1 IFITM2 IFNA17 IFNB1 IFNG IGF1R IGSF6 IKZF1 IKZF2 IKZF3 IKZF4 IL10 IL10RA IL12A IL12B IL13 IL15 IL17A IL17F IL18 IL1A IL1B IL2 IL21 IL22 IL23A IL2RA IL2RB IL2RG IL3RA IL4 IL6 IL7 IL7R IRF1 IRF4 IRF9 IRS1 ISG15 ISG20 ITGA1 ITGAE ITGAL ITGAM ITGAX ITGB1 ITGB2 ITGB7 ITK JAML JCHAIN KIR2DL1 KIR2DL2 KIR2DL3 KLF2 KLRB1 KLRD1 KLRF1 KLRG1 KLRK1 KREMEN1 KRT5 KRT7 LAG3 LAMP1 LAMP3 LAPTM5 LCK LCN2 LILRB1 LILRB2 LMNA LRG1 LRP1 LST1 LY9 LYZ M6PR MAD2L1 MADCAM1 MAGEA1 MAGEA10 MAGEA12 MAGEA3 MAGEA4 MAGEC2 MAPK1 MAPK14 MELK MIF MKI67 MLANA MMP2 MMP9 MPO MRC1 MS4A1 MTOR MX1 MYC NCAM1 NCF1 NCR1 NCR3 NECTIN2 NFATC1 NFKBIA NKG7 NOS2 NOTCH3 NRP1 NT5E NTN3 OAS1 OAS2 OAS3 PCLAF PDCD1 PDCD1LG2 PECAM1 PGF PIK3CA PIK3CD PMEL POLR2A POU2AF1 PRDM1 PRF1 PSMB9 PTEN PTGS2 PTK7 PTPN11 PTPN6 PTPN7 PTPRC PTPRCAP PVR PYGL RB1 RIGI RORC RPS6 S100A8 S100A9 SAMHD1 SDHA SELL SH2D1A SH2D1B SIT1 SKAP2 SLAMF7 SLAMF8 SNAI1 SNAI2 SRGN SSX2 STAT1 STAT3 STAT4 STAT5A STAT6 TAGAP TAP1 TARP TBP TBX21 TCF7 TDO2 TFRC TGFB1 TIGIT TLR3 TLR7 TLR8 TLR9 TNF TNFAIP8 TNFRSF14 TNFRSF17 TNFRSF18 TNFRSF4 TNFRSF9 TNFSF10 TNFSF13B TNFSF14 TNFSF18 TNFSF4 TNFSF9 TOP2A TP63 TRIM29 TUBB TWIST1 TYROBP VCAM1 VEGFA VSIR VTCN1 XAGE1B ZAP70 ZBTB46 ZEB1
Column: 41598_2019_57218_MOESM1_ESM.docx-3-Gene
Caption: in NDB patients. The predictability of each gene signature is shown in Supplementary Table **S1**  Supplementary Information

Paper: PMC6971301
